Paper: PMC5470434
Source: Rummagene, which extracts columns of genes from supplementary tables. Genes are given as human symbols even where the study used another organism, and not in the table's order.

Column: main.nxml--Loci
Genes (6): BAG6 C6orf47 CLIC1 GPANK1 MSH5 PRB3
